Paper: PMC5551983
Gene lists read by software from the paper's tables and supplementary files (Rummagene). Names were converted to human gene symbols, whatever the organism studied; row order is not kept.

Column: v1.xml-Table_5_2-Unnamed_0
Genes (13): DHRS3, DHRS9, HSD11B2, HSD17B11, HSD17B13, HSD17B2, RDH10, RDH11, RDH12, RDH13, RDH14, RDH5, SDR16C5
